Paper: PMC8611942
Source: Rummagene, which extracts columns of genes from supplementary tables. Genes are given as human symbols even where the study used another organism, and not in the table's order.

Column: 13287_2021_2644_MOESM1_ESM.docx-0-Gene
Caption: System using Fast SYBR Green Master Mix (Applied Biosystems) with specific primers (Additional file **1**)  Additional file 1: List of primer sequences used for qRT-PCR
Genes (18): IL1B BGLAP CDKN2A MMP9 PPARG IL10 ALPL TNF MMP2 CEBPA FABP4 IL6 RUNX2 VEGFA TGFB1 ADIPOQ LPL IFNG
